Paper: PMC10048502
Gene lists read by software from the paper's tables and supplementary files (Rummagene). Names were converted to human gene symbols, whatever the organism studied; row order is not kept.

Column: genes-14-00576.nxml--Genetic_Model
Caption: DSCHD− and TT (χ2 = 5.63; p = 0.019) in the DSCHD+ were observed (**Table 2**)  Genotype and allele frequencies of DNA methyltransferases (DNMTs), methylenetetrahydrofolate reductase (MTHFR), and 5-methyltetrahydrofolate-homocysteine methyltransferase reductase (MTRR) gene polymorphisms in study groupsDNMT1AlleleDNMT3ADNMT3Brs2424913MTHFRrs1801131MTRR
Genes (5): DNMT1, DNMT3A, DNMT3B, MTHFR, MTRR
